Paper: PMC12207985
Gene lists read by software from the paper's tables and supplementary files (Rummagene). Names were converted to human gene symbols, whatever the organism studied; row order is not kept.

Column: v1.xml-Table_3-Microprotein
Genes (5): ARLN ELN MLN SPAAR STRIT1
